Source: Rummagene, which extracts columns of genes from supplementary tables. Genes are given as human symbols even where the study used another organism, and not in the table's order.

Genes (190): GJB6 ANTXRL ANKLE1 CPEB1 FOXRED2 FAM3B BCL2L15 OPRPN DTL GAD1 TMPRSS6 CDH18 UBE2C ZBTB7C TPH1 CPSF4L ANXA8 ASIC2 DYNAP SHC2 CLCNKA FOLR2 CDCA3 SLC5A5 CRYM PTPN5 CALML3 LIPM KLK7 DISP2 PLAC8 PCP4 CXCL5 TNC ARHGDIG CEL CCL20 R3HDML TNXB FGF14 MAPK4 NEK2 ANGPTL7 PKHD1 PIEZO2 IRF4 CDKN3 SPRR2F SPC24 AXIN2 KCNMB2 RACGAP1 NALCN MYB ATP6V1C2 KIF18B WNT4 BTN2A2 KIF11 RSPO1 CYP1B1 BMP3 KIF4A MIS18BP1 IL33 EMID1 SLC41A2 SOX21 TICRR NDC80 HELLS PCSK6 WFDC12 SPP1 UHRF1 DEPDC1 CENPM STC2 HSD11B2 ATP6V1B1 TMEM86A NEIL3 NRK PIK3C2G KCNF1 RBP1 TNFSF11 CHST8 POLE MTMR7 SHCBP1 ESCO2 PKIB STRA6 LRRC36 FBLN7 NCMAP SPRR1A HS3ST3A1 AURKB ADAM8 SOX14 CDK1 CLDN6 BUB1 SLC16A5 BMP8B AOC1 IQGAP3 GIPC2 PLS1 ESRRB CENPF WFDC2 NMNAT2 BIRC5 DGKI HOPX DPP4 SFTPD IL5RA SPC25 KIF15 FAAH SPINK2 DEFB1 SPINK8 SPAG5 CCNF ADCY1 ECT2 RUNDC3A BRINP1 S100G TMEM229A SPRR2G CDO1 MELK NRXN3 DPEP2 DUSP10 BMPR1B LALBA FAM25C SAPCD2 SLC44A4 PRTN3 UPK2 GCNT4 HTR4 REG3G TTK E2F8 PRRX2 FOXA1 KNL1 SLC10A5 SPSB4 LRRC10B CUBN AMTN TPX2 BTN1A1 PDE7B ARHGAP11A NKAIN1 SV2C CLSPN TNNC1 WNK2 CDHR1 MCM10 KCNN3 LGI2 ATP7B HMMR UPK3A S100A14 EXO1 SLC35F3 CSN3 RASSF4 GREB1 SCGB3A1 CDC25C GPX3 CDK18 MYRF LIPA PIR
Column: 13058_2021_1455_MOESM9_ESM.xlsx-LM_heatmap-Unnamed_0
Caption: enhance legibility. Complete lists of differentially expressed genes are provided in Supplementary Tables 2, **3**  Additional file 9. Supplementary Table 3: List of differentially expressed genes, LP

Genes (1973): CD9 TRAIP RAD54B PPIL1 RBL1 PNCK NMU STEAP3 ANTXRL FIGNL1 PHGDH PKNOX2 SCNN1A FAR1 FOXI1 SUSD4 BTN2A2 HACL2 PCDHB11 PIP5K1B KBTBD13 ENKUR SUGCT CHL1 RAD51AP1 PTTG1IP SHISA2 GALNT15 ENHO CHKA MCOLN2 AGR2 DSC2 MEIS1 NKPD1 ASB5 ZBED4 MMEL1 PRLR PLEKHF1 NCALD MAPK4 SFRP1 RRM2 OLFM4 B3GNT7 FBLN7 CCRL2 GLIS2 BPIFB1 ERP29 YPEL1 GSTT1 SLC41A3 CXCL16 SOAT2 MAOB ST3GAL3 LGALS3 CERS3 PAQR6 CACNB3 DDX60 SYTL5 COL26A1 NAPSA ADRB1 PMAIP1 HNMT TMEM116 ARMCX2 CLCA1 RAD51B EPGN RFC3 PLK1 PXDC1 ERBIN DUSP10 CCDC160 DCN PLEKHS1 DCTPP1 SYN3 GRHL3 FBXL19 S100A13 DHFR PREX1 GSTM1 ARHGDIG RASSF4 BORA DDIT4L TBC1D9 CISD3 STRADB ABO SKP2 SLC25A35 TMEM151A PRELP PRR32 FAM178B COL11A1 CLSPN FN3K NCAPH PRR36 PLAGL1 NCAPD3 HMGCLL1 ITPKC PGM5 ADARB2 SPART DHCR24 TIAM2 INPPL1 IQGAP3 ITPR2 DPEP2 SLC35D3 SLC34A2 PCSK6 ASIC2 TTC39C MAP7D2 OAS2 CCDC71L IL17RD B3GNT8 ATP13A5 SLC39A4 ASPRV1 RTP4 RFTN1 ADAMTS17 NDFIP1 TOPBP1 SOWAHA GABRP DDX11 ZBTB7C LRRC10B DPEP1 PTRH1 PPFIBP2 C2 TCHH SLC16A4 GGH KCNK5 CNTFR ABCB9 ITIH2 SPRR2F DIPK1A CHRM1 DEPDC7 CSN1S1 SMOC2 ITGB6 PRIM1 BBOX1 PLEKHG6 CPN1 NEK5 DTNA ACSS1 CFTR PRKG1 HPGD EFNA3 REG3G YOD1 ESCO2 FGR IGF2BP2 NABP1 RTKN2 PLIN2 GSTO2 LRR1 DUSP7 POLA1 BRIP1 COL1A1 RGS20 CDKN3 PPARGC1A TNFRSF12A RMI2 RALGDS PLK4 RAPGEFL1 CYSRT1 NFKB1 GGT7 PIEZO1 RCC2 CTXN3 KCNE1 IQSEC1 P4HTM DNPH1 CCNF ATP10D SLC5A6 JUNB EEIG1 ACSL6 FFAR4 IL27 MIS18BP1 PRKAA2 CPA3 NMRAL1 NGFR PRR5L SERPINB5 LDOC1 CWH43 TAS1R1 PRKCA CBX2 ZWILCH SGMS2 S100A16 DNAJB13 GALNT12 SPAG5 DUSP4 TMBIM1 RRM1 CLDN2 NHS ADAMTS2 FBXO2 SLC41A2 SLITRK4 SLC39A2 GCA MAT2A RAB7B USF1 REEP4 TC2N ENTPD8 NR1D2 GTSE1 TACO1 H2AC8 SLC30A2 MTCL1 HS3ST6 ENAH UHRF1 TPX2 ADRA1A RUNDC3A HMGB2 CPT2 PRR11 ARHGAP11A SLC15A5 MTHFD1L ABTB3 SMOX CTSC E2F3 CX3CR1 RASL12 GCLC TPPP PDK4 GPR3 CAPN8 NUDCD2 LIPC PLA1A PPARGC1B MYC POLE CCNJ DCAKD SLC7A8 CLDN6 FBXO5 GNA15 IGFBP5 LONRF1 KRT18 LIMK1 TMTC2 FOXRED2 KRT7 GPSM3 SEMA5A NRXN3 NXPE4 HTRA3 SLC28A3 MKI67 LIPM CEP55 CHRD SERTAD1 STAC2 CHAF1B IRAK2 CELF4 SOX5 ADRB2 SLC39A8 TOLLIP PHLDA2 SORL1 MGP ABCB6 SGSM1 CD276 HSD11B2 EGLN3 ABAT HOMER2 P2RX7 GSTA3 ABCC8 RAB17 SOWAHB BARD1 CALCA HPCA CLDN4 PTPRS SUSD6 SPNS2 C1QTNF6 RDH12 CCDC121 FLVCR1 TUBA1C RNF39 BTBD3 DNA2 CORO6 NRM SLC46A3 HSPA1B ADAM10 PRDM1 DSN1 ARHGAP42 EFCAB11 CEBPB CXCL1 ATAD5 CPEB1 TLCD4 CENPF TENM4 STBD1 ACBD7 DERA RBM20 UTF1 OIP5 HYOU1 NCAPD2 GLDC LINGO1 LDLRAD4 FAM43A BCAR3 WEE1 RAB40B LIMD2 SAMD1 FAM25C SGO1 GFRA4 LRRTM2 VASN MYLIP ID3 SPNS3 DUSP6 TGIF1 DBN1 AURKB GINS3 HOGA1 COL9A1 B4GALNT4 ZFAND4 ARHGAP24 HS6ST3 EMB ATP13A3 PTX3 IL5RA CLCF1 LGI2 PKIB FBXL4 ZSWIM6 DKK3 DEPDC1 INHBA CDK4 ZC3H12A PRDX2 HBEGF DIAPH3 CDC20 PPFIA3 ELFN1 YDJC SLC2A3 DDX19B POC1A KNTC1 SLC5A1 POLQ ANO4 GRAMD2B ELF5 PPP1R1B ARHGAP44 ADH7 SKA1 NINL WFDC3 SPP1 WASF1 PITPNM2 CD320 SLC3A2 CCNB2 SLC1A1 DUSP8 LFNG METRN PENK GLP1R TMEM221 SH3BP2 CELSR2 RGS2 SPACA6 KIF15 SOCS2 GOLGA7B EPHX1 PBK DSCC1 MUC1 PDGFRA DUT MINDY4 ADAMTS13 ARRDC4 ADGRV1 LY6S DCDC2 GFRA3 ESRRB HTR4 COL5A3 MERTK RAB3B CACNG4 SLC35F3 STK40 PSRC1 MBOAT1 MGAT1 NUDT5 SPEF2 LRATD1 SLC44A4 SOX21 RFC5 ZKSCAN4 TACC3 ETV1 FGF23 KLHL21 COPZ2 HDAC11 AHNAK AURKA OPN3 CTR9 PKMYT1 HEXB MOB3A AQP5 JMJD4 TAFA4 KCNF1 ME3 ENPP5 ZBTB3 PARP3 CDCA8 SYT9 ALPL PPP1R36 UNC80 FAM111A SDHAF1 CCDC92 PYGO1 SKIL GPC2 STARD8 ABHD14B CCNA2 HPDL IL1RN LALBA FGG IDO1 MAFK ASS1 WIPI1 BTN1A1 KCNE3 B3GLCT PRRX2 USP18 LIPK CBS SHC2 LGR5 ABHD17C IKBKE CENPN DDIAS TBC1D31 SV2C RUNX2 PSAT1 LEPR NR4A2 CIDEA SRF CEACAM1 DOC2B ZDHHC14 SGSM3 LAMA5 EGR2 SYT8 TRIP13 NCMAP DENND1C KLF10 TIPIN NDC1 DUSP9 CYB5A PDLIM3 MCM7 IGSF8 VSTM4 SYT5 SMC4 SBK2 SULF2 SIK1 OASL SLC16A7 GAD1 LMLN KBTBD6 H1-3 LACC1 ANO9 CEP78 CCDC170 TAT MIDN MTMR7 ARL4A CITED2 RAD51C NCS1 CXCL2 MFAP5 TUBB PDLIM2 MASTL PER1 SERPINE2 RORA TSPAN13 PDK2 NEDD9 NRK ATP6V1B1 PHYH RPRML MEGF9 CD81 SLC12A2 ANPEP PIEZO2 PTGES SEC61B MACROH2A2 FZD2 DEPDC1B FMN1 VASH2 CD68 NR1I4 NIPAL1 MEGF11 GALM DUSP22 GNMT ELL TULP1 PLA2G4A CX3CL1 SMAD7 BCL9 KHDRBS3 SLC16A3 TUBB6 GPR20 XKR5 CELA1 NMNAT2 TNNC1 ANXA8 SCN8A EID2 FGB SYN2 MCM5 MCHR1 TTC36 UCP3 CDCA5 LYPD3 KIFC1 PCF11 CHTF18 LARGE1 CCNB1 RASD1 ALOXE3 HR SLC1A4 FOSL2 ACBD4 NAV3 CRY1 COL4A6 GPRASP2 TTF2 TTK ANGPTL7 AGPS FNDC5 PTPN5 TGM2 GPX3 SRL TMEM108 TSPAN2 H3C11 ZFP36 TNMD TOX3 ZNF568 ISOC1 SYT6 TTYH1 CTXN1 PTGIS MCM2 IDE SERINC2 KIF20A ATAD2 CYRIA CRB3 COL4A5 CD14 HAUS8 COQ8A RNF125 MCM3 TMEM151B ADGRL1 RBP1 DBNDD1 WDR72 PLAC8 SCN4A ADAP1 FBN2 KCNIP3 BMAL2 PDXP MAFF KHK CEL DACH2 CXXC4 FBXO32 ABCC4 DCXR SUOX PPP1R2 R3HDML KIF20B DQX1 LPCAT2 SP6 GALNT9 HEYL RNFT2 DBNDD2 PCDHA10 SLC25A36 RB1 MAP2K3 MGAM SHCBP1 HYAL1 EPPK1 CYP1B1 S100G SLC25A25 COQ10B TK1 TNK2 SLC9A2 DUSP5 TLR4 ACSBG1 CNIH2 TMPRSS4 OSR1 SOX9 HELLS EFS ETNK2 QSOX1 NAV1 PNMT CCNE1 TYMS BUB1 RECQL4 NR4A3 SLC39A14 TNFRSF11B SPRR2G AGT RGR SLC25A42 PEDS1 CLCNKA MRPL18 KIF19 KMT5C KIF27 ZFP36L2 COL8A2 TONSL FZD9 PTPRZ1 KLHDC8B DPP4 ZBTB45 SACK1H DYNAP KIF5C SPC24 ADA PLOD1 RSPO1 ATF4 ZMAT3 RGS11 RACGAP1 PROB1 FGFBP1 GALNT18 ASF1B POLA2 LAMC1 AMER2 HCAR2 GLRB CDK1 MAZ LRRC20 SLCO2A1 PITPNC1 MCM4 ALDH1L2 SUSD1 BTG2 TMEFF1 ABHD15 CDH2 PRC1 P2RX2 P2RY4 TMEM54 LRRC75A IL6R ZDHHC12 CD177 FAAH ADAMTS12 LCN2 ARID3B NEB ABCA7 FAM110C PAK6 MAD2L1 TUBG2 PDZK1IP1 LPIN1 CILP TTC9 MYBL2 RARA PODXL DGKI SPC25 WNK4 LMX1B AFAP1L1 MKX CHRDL2 ACTG1 CSN2 FAM107B H2AC15 PLCG2 STON2 BEX1 KLK10 NR4A1 DEFB114 GRK3 EXO1 STIL WSB1 NEIL3 ALKAL2 ING4 IFRD1 SLC19A2 TIMP1 CHGA FAM171A2 NXPE3 USP2 CLDN1 ATP2A3 SOX12 FAM151B BMP1 TMPRSS6 IL15RA RAI14 FAM131A FCGBP MRPL34 P2RY2 FAM120AOS GMNN HMGCS2 MRAS HIF3A ARHGEF37 PIM1 SFN ACOX2 BMPR1B PPP1R9A HAPLN3 RAB37 PIK3C2G PLSCR2 TEF UNG PEAK1 MSC CDC6 UPK2 C1RL PPIL6 TFAP2E BCL2L15 H2AC6 DAGLA NAPB MOB3B GASK1A LDAF1 FNIP1 PTAFR ZGRF1 SPA17 CNTNAP2 RIPPLY3 SH3PXD2B ARNT2 CDH18 MCM10 PRSS35 BCAM IL17RB NUP93 NFATC2 AIF1L MFGE8 MCL1 WNT4 GNPNAT1 ABCC3 MAN2A2 SLC35G2 P2RY6 EYA2 BHLHE40 SMIM10L2A BTLA DNMBP ZBTB21 PAQR5 CNGB1 PMEPA1 KLHDC7A LRRC26 CCDC68 ANGPT4 KCNJ2 SRXN1 SNTG2 NOCT CERS6 KLHL42 ZBTB12 KCNJ11 AXIN2 CRYM LRP11 ATF6B CDC25A HEY2 SYTL2 COL3A1 CPSF4L H2AC25 DTL ATF3 TANC2 H1-4 CHN1 B2M GCH1 BEST3 NAPRT SYNPO2L CSDC2 BCAN DNAJA4 B4GALNT2 SMARCC1 TNC NAPEPLD FGD3 SLC16A2 TMEM86A ST6GALNAC6 TBC1D10A TBC1D16 UNC5CL GPC6 STRIP2 TCF7 CSPG5 TMED3 FOXQ1 ERN1 ADGRG3 HAVCR2 STKLD1 LMNB1 DDX28 SLC2A1 CD164 PORCN MARCKS BLTP3A BICD1 TUBB2A KLF12 ME1 KCNE2 GPR155 CCDC8 FGFR1 COL6A2 TMEM229A PTTG1 CHADL TTLL1 TENM1 IL2RB MNMIP1 CHFR HLF PROM1 PIRT ISYNA1 ACKR3 TRIM2 CALML3 GGT5 ABHD2 LGALS7 OSBPL1A COL25A1 PLS1 RGMA IL15 GAS6 C2CD4A TEAD4 SFTPD IL17RE RHOF DAPP1 DIXDC1 TUBA8 GLUL FANCD2 FRMPD1 HAL SLC7A6 NRBP2 PREP RNF207 CCN1 SPCS3 LRRK1 PHACTR1 GNG7 CHRNB1 SEMA3C RAB44 PER3 RBPJL TCFL5 NDEL1 GIPC2 ELL3 ERCC6L FOSB ARL13B TOB2 TUBB4A CPE PCSK1 RAMP1 FHL2 ALOX5AP NUSAP1 KLF9 INHBB ATP7B SLC5A5 LHPP VPS37B TMEM185B CD44 MFSD6L ALOX15 TOGARAM2 BMPER P4HA3 CBX7 TMC7 FAM110A SLCO4C1 C3 SCD5 CENPT PODXL2 GPR156 PROM2 NT5DC2 SYT7 EFHD2 CPEB4 ULK4 ASPM ACSS3 LRRC75B SIPA1L1 ABCG1 TNFRSF11A KCNH1 E2F1 GGT1 PXDN MCM6 SERF1A PALM2AKAP2 PITPNM3 KLF6 TUFT1 B3GALT5 CCDC88B AOC1 RAD54L PTGER4 DDO STEAP2 SLC43A2 GRAMD2A PCDHA12 STC2 PGR EDN1 EPN3 ALDOC BRCA1 TMEM184A ALDH2 RERG MGAT5 ESPL1 ZBTB42 CFAP43 QPCT CHSY3 AFAP1L2 OSMR HSF2BP FXYD2 VANGL2 LIPA ZSWIM4 FZD10 HMMR SLC2A9 INF2 CTNS SPOCK1 ABCA4 ATP8A2 KCNS3 CHST8 CREBL2 IGSF9B GPR153 TNIP2 TRIM68 PASK ENPP3 TCEAL1 SLC10A5 RALGPS2 IFNL3 CENPE MVK MMS22L BEX4 COL5A2 CREB3L1 GALE CXCL17 RFTN2 TNFSF18 COL16A1 TENT5D NCAPG2 ARHGAP9 NR1D1 FN1 CNNM2 DLGAP5 ADCY1 TNFSF11 TTYH2 CCL25 ATG9B PTPN18 FHAD1 ACY1 WNK2 SLC26A9 SNRNP25 SACK1D FAS SLC24A3 RNASEL FAT2 APOF TENT5B TMEM52 KIF22 BTG1 KIF18B BEND5 KNSTRN MMP17 MAGIX TMC5 SDC4 CLDN10 EFNA4 NIBAN2 DGKH KRT78 TNFRSF19 PDLIM4 ITPK1 SYBU TWIST2 XDH C1QTNF3 COL6A1 GNAO1 VAV3 LRIG1 CTHRC1 KCNMB2 GLI3 UPK3BL1 SYNPO CGREF1 RIN3 BRCA2 TCF7L2 NCAPG TRPC6 PDE5A HK2 FAM20A CDH24 RCOR2 TM4SF1 BST2 WFDC12 KDELR3 RIMS3 ALDH5A1 THNSL1 CIT LRP8 CEBPD MTSS2 GINS2 NPR3 GPR137C SYPL2 CYP4X1 KCTD7 ACOT1 GAREM1 ITGAL SLC9A4 SERTAD2 RELL1 PMCH SOX10 DBP DNM1 ANXA9 PDGFRL LGR6 EMID1 ERRFI1 SH3RF2 AMTN NAT8 COL1A2 PCP4 LAMA2 GNG13 CRISPLD2 CAMK2A ACOX3 E2F8 LRG1 PRKN CCDC88C PIGS CENPI DCK LRP2 TUBA4A ZNRF3 OPRPN TEX2 CDO1 MCRIP2 SLC12A3 INCENP SELENBP1 PDE9A CCDC116 PRSS16 ABHD8 RIMS2 ADIG SLC16A5 RAP1GAP2 LY6K CREM HMOX1 LPAR2 SFRP2 KIF23 VDR DNAJC12 EGFLAM MEX3B KIF2C MAL SLC45A3 LTF AMIGO2 CRABP1 TMEFF2 B4GALT5 SHROOM1 EDN2 MMP16 MAS1 MDGA2 SBK1 PHKA1 CASTOR2 PIMREG SP4 ITGA11 SLC5A8 BLM LY6D BMP8B ACTL6A C4A TPH1 MBOAT2 ZBTB8B SPRR1A NSL1 FZD8 CRYZ LEPROTL1 TCP11L1 MOCOS MGAT3 ST6GALNAC2 MELK CENPM ARSI PEG3 CITED4 TGFB3 PLEKHD1 KIF4A SLC35E4 UCHL5 TIA1 IER5 SAP30 CHST1 WDR62 MYB PYCR1 POLM DPP7 SRPK3 WDR93 SMPDL3A ANKRD13B PTGR1 TNIP3 PDE4C CHST9 ADAM8 TSPAN8 BBC3 TOP2A SLC12A4 SSC5D IKZF2 CDKN1A SYNE4 IFIH1 GDPD1 WNT5B LIF ECT2 CENPP PCDHAC2 FGFR2 LMNTD1 CDC7 MET TSPAN1 CENPK KCNN1 SNTA1 RAD51 MAP3K5 MPI SLC66A2 CLIC3 SAMD5 TBC1D7 MYRF HASPIN FASN KCNH2 SCAMP5 SMOC1 ZBTB8A FOXM1 SCML4 ESYT3 TROAP ZFP41 SDCBP2 PLAUR BCL2 KLK6 BAIAP2 HSPB8 LYSET ADCY5 EXTL1 TREX2 FAM3B MYLK2 DEPTOR SQSTM1 HSPA1A GSN EPHB3 CDC25C CSRNP1 PGAP4 MEX3A PROCA1 PCDHB3 MREG TCF19 ATP6V1C2 ITPRID1 POLE2 APOD EFHC1 HMGB3 ANGPT1 DTX4 BLNK GREB1 IPPK LONRF3 ADAMTS15 GRAMD1C PROC PLEKHH1 NMB MIA2 ANLN DHRS9 PODN UBLCP1 CITED1 RGS12 AASS PARD6G CCDC85C AICDA NTN1 LAMC2 NDC80 ADGRE5 NUCB2 PRAM1 LURAP1L HIC2 MSLN REEP6 CISH GHR NREP KIF14 LRRC15 STEAP4 OLFML2B ATP2C2 XPR1 ACSL1 ESRRG ADAMTS10 MFAP3L FOLR1 TPRN BMP3 SKA3 FXYD3 CRACR2B ST8SIA6 TNXB B4GALT2 NR3C2 C1QTNF1 MAPK11 TFDP1 PIK3R1 UBE2C EDAR SOX6 H1-10 FAM20C ECHDC3 ZBTB4 IER3 COL9A3 FRK DMPK PPP2R2C THOP1 AVPI1 SEC16B CCK H3C4 LPIN2 CARD14 NUDT17 LITAF UBE2F PRKCQ EGR1 PAG1 SOAT1 SLC7A2 IGSF9 SLC25A30 NEK2 CDK18 CENPW IGFBP1 ANXA2 TMEM158 WDHD1 ELF3 FGD2 CHMP4C RNF180 STC1 SMG6 RFC4 LBH SPINK8 PAK3 P4HA2 FAM221A EEPD1 CACHD1 TICRR SHISA4 FOSL1 LOXL4 ACTR3B SLC29A4 BUB1B GOLIM4 WNT7B DSCAM A4GALT CMA1 ACADS RPA2 KIF7 EDNRA FOLR2 E2F7 KRT23 TENT5A CDHR1 KTN1 VEPH1 ALDH1L1 LIMK2 SLC22A4 ST6GAL1 NUAK1 E2F2 LRRC36 FAM13A DUOX1 KRT77 MEMO1 CEP72 ESPN MSX2 BASP1 TST PDE7B SAT1 CHEK1 PAPLN ARG1 MAFB CTSE SLC38A1 PTN KCNN3 HP DISP2 SCGB3A1 TUBG1 TUBB2B RAC3 DEFB129 COL6A3 PDE4B TCN2 SLC9A5 GJB2 FABP5 PLCL1 TMEM229B TMEM25 PXMP2 KRT4 CLIP2 ALDH3A1 FYB1 PLET1 UBE2T NPHP4 FGF12 LIMA1 SHPK CNTNAP4 NQO1 GJB6 KIF11 PER2 BDNF NME4 GNA14 GRIK3 CDC45 SLC6A9 PM20D1 NUF2 OSGIN1 RASSF8 HS3ST3A1 ORC1 MAP1B VSTM2B MASP1 PHF19 ARG2 IVL UBC PPP1R15A OMD CCN5 KRT80 PIK3AP1 MCPH1 SLC13A1 RHOU GDPD2 OLFML3 FGF14 GRID2 GGA2 CCL20 TSFM CIB1 SCARA5 SPAG6 SMC2 RBBP8NL PPP1R3C ABTB2 RASGRF1 ISG20 ATG12 ENKD1 SUV39H1 SCUBE2 GOT1L1 TTC13 FOS PIR EPHB6 CAD SCNN1B ARHGAP26 CLTB B4GALNT3 ALDH3A2 SRGAP1 GARIN1A SLC41A1 FMO2 ERICH2 DMKN FXYD4 CDC25B PWWP3B FSD1L KCNQ1 CGAS PKHD1 BMP2 S100A1 CAMK1D TBC1D1 PSD4 RCC1 KLK11 MFAP4 ITM2B UPK3A BDH1 MYCL HILPDA SLC17A9 SHF H1-5 MCM8 BPIFC RNF19B EPHA7 LRIT1 RHOV ENTPD3 JUND ARL4D MRPL36 KNL1 CRY2 CDCA3 MUC13 IKZF1 ADAM11 TMEM71 AREG KLHDC1 C4B TOX2 TBX3 IRF4 OSGIN2 JUN RNASE1 CENPH OTOA LIPH AMMECR1 EPHA2 STMN1 LY6G6C ALDH1A3 TPMT KCNAB3 SLC5A9 TRIM35 HSPA2 RHPN2 KISS1R BIRC5 FUT9 ANXA3 TPSB2 DUS2 ADRA2C TMPRSS11A MYH10 GPC1 ERBB4 MBNL3 IRGQ ST6GALNAC4 DUSP14 FANCA MBP LMOD1 RASSF1 MTHFD2 PHF1 SPSB4 CD2 ALG3 ASIC1 LGI4 PIGR NOD1 CLIC6 TTC22 HCK CACNB1 RASGEF1C WFDC2 CDH3 F3 SLC68A1 SLPI MOGAT1 LIG1 GARNL3 CLIP4 CDCA2 CBX5 SMAD9 CLEC7A EFNA1 SEC14L4 ARHGEF19 SLC13A2 CELSR1 ECM1 LPAR3 PPP1R14B EPS8L3 ANKLE1 MOB3C ITGBL1 DLX5 LCE6A SAPCD2 LMNA PDXK ANKS6 AUNIP FGF13 ADAMTS7 TMEM154 SLC9A7 FAM169A TRIM58 TTLL10 SACK1E EPS8 ITGA8 SPINK2 RNF223 MUC20 GINS1 HIVEP3 IL18R1 TMEM266 SLC52A3 DBF4 AP3B2 ALK RBM11 VAMP1 VEGFD CCDC85B DEFB1 AGFG2 BRINP1 TLR2 PARPBP MLKL MME CKAP2 PIDD1 CENPA CKAP2L TNS4 GLS2 AK4 NFASC SFXN4 GUSB CSN3 SAMD14 FBXW4 IL34 AP5B1 SYCE2 UNC5B TRIM29 GOT1 CFAP184 TRIM14 ADCY3 NKAIN1 CBX3 FDPS CXCL5 PXYLP1 TTYH3 CP ARHGEF6 LCTL NALCN LPCAT4 AHRR SLC6A2 SLC46A2 TNFRSF1B GDAP1L1 FOXO6 FOXA1 NEK7 CST3 PPA1 NDRG1 PLEKHM2 MELTF MFSD2A ARHGAP6 DCAF12L1 CARMIL2 ENDOD1 TRIB1 PLEKHA6 H1-2 PDZD2 FKBP5 SYCP3 RUNX1 FBXL5 CILK1 MYCBPAP ANGPTL1 P3H2 CNMD N4BP2L1 STK32A SPAG9 DAP MVD MAST1 LRRC8E NET1 PLEKHG4 CHAF1A RORC GRM8 PSTPIP2 STRA6 STAT5A TMEM255A PRTN3 SOX8 SPRY4 TSPAN33 REV3L ELOVL6
Column: 13058_2021_1455_MOESM10_ESM.xlsx-LP_HEATMAP-Unnamed_0
Caption: Complete lists of differentially expressed genes are provided in Supplementary Tables 2, 3 and **4**  Additional file 10. Supplementary Table 4: List of differentially expressed genes, LM

Genes (89): TNC PRELP DSCC1 KRT73 CENPA MROH2A TOP2A RACGAP1 ESCO2 FKBP11 PCSK6 GPT2 P2RY4 ADGRV1 CAMKV FGF13 TNNI2 KLF14 CCNA2 KNL1 CATSPERZ TAGLN3 TACC3 PHGDH DLGAP2 CYP46A1 PCDH8 BCAN JAKMIP1 FXYD6 SERPINB10 TMEM114 CENPN LHFPL3 KIF22 BSN BRIP1 MATN4 PRKAG3 TYMS AK7 RALGDS EDAR GTSE1 CERS3 SPC24 NFATC2 RRM2 SERPINB7 NDC80 ARSI SMIM10L2A GPC3 CD3G E2F1 ISM2 DNA2 PSAT1 DCK ESPL1 MELK CNIH2 JAZF1 PRC1 CEP55 RBPJL PTPRZ1 KIF20B HJURP LPAR3 SKA3 ZWILCH SH3RF3 UHRF1 TK1 HASPIN GRIK3 TRAIP DEPDC1 HMMR RXFP1 CHEK1 SLC39A4 MCM10 MAOB CCNB1 BUB1 UBE2C CCNF
Column: 13058_2021_1455_MOESM8_ESM.xlsx-MSC_HEATMAP-Unnamed_0
Caption: + MFP groups in MSC, LP, and LM lineages; these are presented in Fig. **2**  Additional file 8. Supplementary Table 2: List of differentially expressed genes, MSC

Paper: PMC8330021
